Paper: PMC7532609
Gene lists read by software from the paper's tables and supplementary files (Rummagene). Names were converted to human gene symbols, whatever the organism studied; row order is not kept.

Column: 12920_2020_804_MOESM1_ESM.xls-SuppTable3-Unnamed_1
Caption: their prevalence, and biological/clinical relevance. The final mutation panel consists of 299 mutations from **1**  Additional file 1 Table S1. Mutation list of CRC panel. Table S2. Primer sequences for mutation detection by CRC panel. Table S3. Primer sequences for mutation validation by Sanger sequencing. (XLS 145 kb)
Genes (12): ABCA12, ACVR2A, AMER1, APC, ARID1A, DIS3, FBXW7, KRAS, PIK3CA, SMAD4, TFCP2, TP53
